Paper: PMC13570186
Gene lists read by software from the paper's tables and supplementary files (Rummagene). Names were converted to human gene symbols, whatever the organism studied; row order is not kept.

Column: BJH-209-1208-s001.docx-0-Markers_antibodies
Genes (17): CCR1, CCR2, CCR5, CCR6, CCR7, CD4, CD69, CD8A, CSF3R, CXCR3, CXCR4, CXCR6, GATA3, IL17A, IL4, IL7R, KLRB1
